Paper: PMC5815647
Gene lists read by software from the paper's tables and supplementary files (Rummagene). Names were converted to human gene symbols, whatever the organism studied; row order is not kept.

Column: coonc-30-107.nxml--Genes
Caption: During the last **1**  Reported genomic abnormalities in angiosarcomaTP53PTPRBPLCG1CDKN2AMYCNLP160-SLC43A3
Genes (5): TP53, CDKN2A, MYC, PLCG1, PTPRB
